Gene lists read by software from the paper's tables and supplementary files (Rummagene). Names were converted to human gene symbols, whatever the organism studied; row order is not kept.

Genes (26): CCDC146 CD2 CDH1 CORO2B DLGAP5 EPO FAM117A FZD7 GAL GLP1R HOXC6 LRP4 MSC N4BP3 OPRK1 PAPPA2 PRAC2 PRR15L SEPTIN3 SLC16A11 SLC2A4 SMOX STAT4 STK39 TMEM64 UNC5B
Column: Table_2.xlsx-lasso_26-genes
Caption: coefficients. The detailed information of the selected genes and their coefficients is presented in **Supplementary Table 2**  S score component genes and their coefficients  Click here for additional data file

Genes (37): ARPC1B BHLHE40 CDKN1C CDKN2B CEBPB CHEK1 FBXO31 GKN1 HDAC1 HEPACAM ID4 IGFBP1 IRF5 IRF7 MAP2K6 NDRG1 NINJ1 NOTCH3 OTX2 PDZD2 PEBP1 PEX19 PNPT1 PRKCH PROX1 SFN SMARCB1 SOX2 SOX5 SPIN1 SYK TFAP4 TP53 UBTD1 VENTX YPEL3 ZFP36
Column: Table_1.xlsx-Sheet1-ABI3
Caption: were acquired from CellAge database (28). Detail information of the signatures is presented in **Supplementary Table 1**  Gene signatures of senescence  Click here for additional data file

Paper: PMC9279728
